Paper: PMC12297745
Gene lists read by software from the paper's tables and supplementary files (Rummagene). Names were converted to human gene symbols, whatever the organism studied; row order is not kept.

Column: 12876_2025_Article_4049.nxml-Table_3-Genes
Genes (106): ABCA7, ABHD8, AGAP9, ALG14, ALOX12, ANKRD24, APC2, ARHGAP4, ARL6IP4, ASB6, ATP5PD, BCL10, CCDC32, CCDC78, CD1B, CILP2, CLK2, CLK3, CNOT7, COQ2, COX11, CRLF1, CRY2, CRYBA4, CSRP2, DENND6B, DPP7, DRD4, EGFL7, ELFN1, ENO3, ERFE, EXOC3L4, FAM219B, FDFT1, FJX1, FNDC5, FSTL3, FZD3, GABRD, GLDN, GRIN3B, GSR, HOXC4, HOXC6, HOXC8, HOXD13, IDUA, IFITM10, INSL3, ISYNA1, JDP2, JMJD7-PLA2G4B, KCNC3, KCND1, KCNJ14, KIF7, KRTAP5-1, LBX2, LCAT, LRCH4, MARVELD1, MC1R, MEF2B, METTL27, MICALL2, MID2, MMAA, MPP2, NAT1, NEK8, NHLRC4, NOL3, NPAS1, NTN5, PAXX, PCOLCE2, PLAC1, POFUT2, PPFIA4, PSMD12, PTPN6, RALGDS, RIMKLB, RIPOR1, RNF215, RPL3L, SALL1, SEPTIN5, SEZ6L2, SKOR1, SMIM45, SYCE2, TBC1D17, TLE6, TNK2, TRPM5, TSPEAR, UBE2D2, ULK3, USP20, WBP1, WFDC10B, YJEFN3, ZDHHC11, ZNF212

Column: 12876_2025_Article_4049.nxml-Table_4-Genes
Genes (19): ANKRD24, ASB6, DENND6B, DPP7, DRD4, ENO3, FNDC5, GABRD, GLDN, GSR, LRCH4, MC1R, NOL3, POFUT2, PPFIA4, SKOR1, SMIM45, SYCE2, TRPM5
